Paper: PMC10556683
Source: Rummagene, which extracts columns of genes from supplementary tables. Genes are given as human symbols even where the study used another organism, and not in the table's order.

Column: fimmu-14-1259007.nxml--EV; fimmu-14-1259007.nxml--EV_Biomarker
Caption: = 8.34; 95% CI: 1.73 – 40.15; p = 0.008 and non-CNS lymphoma ( **Table 4**)  Results of the adjusted multivariate conditional logistic regression model for non-CNS and CNS lymphomaOdds Ratio (OR)1PD-L1CD40TNF-RIIIL-6RαB7-H3CD40LICAM-1FasLCD20
Genes (6): CD274, CD276, CD40, CD40LG, ICAM1, TNFRSF1B
